Paper: PMC5419444
Gene lists read by software from the paper's tables and supplementary files (Rummagene). Names were converted to human gene symbols, whatever the organism studied; row order is not kept.

Column: pcbi.1005480.s001.xls-Gene-Specific_Primers-Gene-Specific_Primers
Caption: **S1 Table**  Genes, regions, and primer sequences.(XLS)  Click here for additional data file
Genes (22): RAC1, ERBB3, NRAS, EGFR, PIK3CA, ARAF, KRAS, BRAF, ERBB4, AKT1, RAF1, MAP2K2, CTNNB1, ERBB2, MAPK1, MAP2K1, HRAS, GNA11, GNAQ, IDH1, KIT, TP53
